Gene lists read by software from the paper's tables and supplementary files (Rummagene). Names were converted to human gene symbols, whatever the organism studied; row order is not kept.

Genes (12): CDKN1A, CSF3, GLP1R, IFNAR2, KIF2A, NFATC3, PEF1, PRKCQ, RIPK2, RNF31, S100A7A, TNC
Column: Table_1.xlsx-Sheet1-PSMD3
Caption: molecular signature database. The detailed lists of the gene sets are shown in the **Supplementary Table 1**  Click here for additional data file

Genes (11): CCRL2, CSH1, CYBB, DEFB118, GLP2R, GNB4, GNG12, HDAC9, NFATC4, SOD2, TYMP
Column: Table_1.xlsx-Sheet1-PSMD4
Caption: molecular signature database. The detailed lists of the gene sets are shown in the **Supplementary Table 1**  Click here for additional data file

Genes (11): CARTPT, COLEC12, CSH2, GNRHR, LCK, NUB1, PRKCA, SIRT2, TIMP1, TRIM25, XCL1
Column: Table_1.xlsx-Sheet1-PSMD5
Caption: molecular signature database. The detailed lists of the gene sets are shown in the **Supplementary Table 1**  Click here for additional data file

Genes (11): COMP, CSHL1, GPR17, HBEGF, LAP3, OGFR, OLR1, PRKCB, TMSB4Y, TRAT1, XCL2
Column: Table_1.xlsx-Sheet1-PSMD7
Caption: molecular signature database. The detailed lists of the gene sets are shown in the **Supplementary Table 1**  Click here for additional data file

Genes (10): CCL22, CSPG5, DEFB131A, GPR32, HTRA1, MVB12A, PREP, PRKCG, PSMA3, SCARF1
Column: Table_1.xlsx-Sheet1-PSMD8
Caption: molecular signature database. The detailed lists of the gene sets are shown in the **Supplementary Table 1**  Click here for additional data file

Genes (10): APBB1, CTF1, DEFB134, EBI3, ELF1, GPR33, MAFF, MSRB1, RNF213, SH2D1B
Column: Table_1.xlsx-Sheet1-PSMD10
Caption: molecular signature database. The detailed lists of the gene sets are shown in the **Supplementary Table 1**  Click here for additional data file

Genes (9): CCN2, DEFB130A, FYB1, HNF4A, LRP1, LTA4H, NFKBIA, PELI1, SH2D1A
Column: Table_1.xlsx-Sheet1-PSMD11
Caption: molecular signature database. The detailed lists of the gene sets are shown in the **Supplementary Table 1**  Click here for additional data file

Genes (9): CFB, CTSG, DEFB124, HNF4G, IFNGR1, IL1B, PF4, SRI, ZFPM2
Column: Table_1.xlsx-Sheet1-PSMD13
Caption: molecular signature database. The detailed lists of the gene sets are shown in the **Supplementary Table 1**  Click here for additional data file

Genes (9): CD86, CPQ, CX3CL1, DEFB121, HTR3A, IFNGR2, LYN, SLC7A2, TIMP1
Column: Table_1.xlsx-Sheet1-PSME1
Caption: molecular signature database. The detailed lists of the gene sets are shown in the **Supplementary Table 1**  Click here for additional data file

Genes (9): ACTN2, CCL17, CXCL1, DEFB116, HTR3B, IFNA1, MMP15, RPS19, TXNIP
Column: Table_1.xlsx-Sheet1-PSME2
Caption: molecular signature database. The detailed lists of the gene sets are shown in the **Supplementary Table 1**  Click here for additional data file

Genes (9): CXCL10, DEFB115, HLA-DQA1, HTR3C, IFNA2, JAK2, RABIF, SIRT6, TLR3
Column: Table_1.xlsx-Sheet1-RELB
Caption: molecular signature database. The detailed lists of the gene sets are shown in the **Supplementary Table 1**  Click here for additional data file

Genes (9): APLNR, APOC1, CXCL11, DEFB114, GCH1, HRG, HTR3D, IFNA4, KRT1
Column: Table_1.xlsx-Sheet1-RFX5
Caption: molecular signature database. The detailed lists of the gene sets are shown in the **Supplementary Table 1**  Click here for additional data file

Genes (9): C8G, CXCL12, DEFB113, HTR3E, IFNA5, OSMR, PNP, PRKCD, WARS1
Column: Table_1.xlsx-Sheet1-RFXAP
Caption: molecular signature database. The detailed lists of the gene sets are shown in the **Supplementary Table 1**  Click here for additional data file

Genes (9): APOC2, CCL7, CXCL13, DEFB112, IFNA6, IFNAR1, IFNGR2, IL10RA, ITGAM
Column: Table_1.xlsx-Sheet1-SLC10A2
Caption: molecular signature database. The detailed lists of the gene sets are shown in the **Supplementary Table 1**  Click here for additional data file

Genes (9): CCR2, CXCL14, DEFB110, DGKH, IFNA7, IFNAR2, PSEN1, PTPN6, SERPINB2
Column: Table_1.xlsx-Sheet1-TAP1
Caption: molecular signature database. The detailed lists of the gene sets are shown in the **Supplementary Table 1**  Click here for additional data file

Genes (9): CXCL16, EREG, GPR183, IFNA8, IFNGR1, LTF, RAPGEF3, SPPL2A, TMSB15B
Column: Table_1.xlsx-Sheet1-TAP2
Caption: molecular signature database. The detailed lists of the gene sets are shown in the **Supplementary Table 1**  Click here for additional data file

Genes (8): ATP2B1, CPN1, CXCL17, IFNA10, IFNGR2, IL4R, MAFF, MMP9
Column: Table_1.xlsx-Sheet1-TAPBP
Caption: molecular signature database. The detailed lists of the gene sets are shown in the **Supplementary Table 1**  Click here for additional data file

Genes (9): CXCL2, EGFR, IFNA13, IGF1R, ITGA2, KCNIP2, PNPT1, S100Z, TNFRSF1B
Column: Table_1.xlsx-Sheet1-THBS1
Caption: molecular signature database. The detailed lists of the gene sets are shown in the **Supplementary Table 1**  Click here for additional data file

Genes (9): BEST1, CXCL3, DHX58, IFNA14, IGF2R, IL16, MAVS, PCLO, RAC1
Column: Table_1.xlsx-Sheet1-KLRC4
Caption: molecular signature database. The detailed lists of the gene sets are shown in the **Supplementary Table 1**  Click here for additional data file

Genes (9): BTG1, CFP, CXCL5, DOCK10, DPP4, GPC3, IFNA16, IL10RA, S100A14
Column: Table_1.xlsx-Sheet1-AP3B1
Caption: molecular signature database. The detailed lists of the gene sets are shown in the **Supplementary Table 1**  Click here for additional data file

Genes (9): CASP8, CXCL6, IFNA17, IL10RB, LCN10, SCN1B, SH2B3, WAS, WDR1
Column: Table_1.xlsx-Sheet1-RFXANK
Caption: molecular signature database. The detailed lists of the gene sets are shown in the **Supplementary Table 1**  Click here for additional data file

Genes (9): ACVR1B, CXCL9, IFI30, IFNA21, IL11RA, ITGAL, RABIF, S100A16, THBS1
Column: Table_1.xlsx-Sheet1-PSMD6
Caption: molecular signature database. The detailed lists of the gene sets are shown in the **Supplementary Table 1**  Click here for additional data file

Genes (9): CCL2, CCN1, DEFB136, FYN, HPN, IFNB1, IL12RB1, KLRD1, SRC
Column: Table_1.xlsx-Sheet1-PSME3
Caption: molecular signature database. The detailed lists of the gene sets are shown in the **Supplementary Table 1**  Click here for additional data file

Genes (9): DEFA1, FGL2, HPCAL4, IFNAR1, IL12RB2, PDGFB, RARS1, SEMA4D, ZC3HAV1L
Column: Table_1.xlsx-Sheet1-PSMD14
Caption: molecular signature database. The detailed lists of the gene sets are shown in the **Supplementary Table 1**  Click here for additional data file

Genes (8): CASP7, CD46, DEFA3, IFNAR2, IL13RA1, KLF6, SH2B2, TLR2
Column: Table_1.xlsx-Sheet1-CLEC4M
Caption: molecular signature database. The detailed lists of the gene sets are shown in the **Supplementary Table 1**  Click here for additional data file

Genes (9): CCND2, CD48, DEFA5, IFNAR1, IL13RA2, PECAM1, PRDM4, SECTM1, TNFSF10
Column: Table_1.xlsx-Sheet1-IFI30
Caption: molecular signature database. The detailed lists of the gene sets are shown in the **Supplementary Table 1**  Click here for additional data file

Genes (8): AZU1, CXCR6, DEFB1, GNAI3, IL15RA, IL2RG, MMP7, TNFRSF10D
Column: Table_1.xlsx-Sheet1-PROCR
Caption: molecular signature database. The detailed lists of the gene sets are shown in the **Supplementary Table 1**  Click here for additional data file

Genes (9): C9, CD40, DEFB103A, DUSP6, ETS1, IL17RA, S100G, SLC1A2, TNFRSF10C
Column: Table_1.xlsx-Sheet1-ADRM1
Caption: molecular signature database. The detailed lists of the gene sets are shown in the **Supplementary Table 1**  Click here for additional data file

Genes (9): CPB2, DEFB104A, GP1BA, IL17RB, ITK, PPP2CB, TCHHL1, TNFRSF10B, TRAFD1
Column: Table_1.xlsx-Sheet1-KIAA0368
Caption: molecular signature database. The detailed lists of the gene sets are shown in the **Supplementary Table 1**  Click here for additional data file

Genes (9): DKK1, HLA-DRB1, IL17RC, IRF2, NCR1, S100A13, TAPBP, TINAGL1, TNFRSF10A
Column: Table_1.xlsx-Sheet1-TRPC4AP
Caption: molecular signature database. The detailed lists of the gene sets are shown in the **Supplementary Table 1**  Click here for additional data file

Genes (9): CFD, EBI3, FASLG, FYN, GBP6, IFNGR1, IL17RD, MAP4K1, RGS16
Column: Table_1.xlsx-Sheet1-CD209
Caption: molecular signature database. The detailed lists of the gene sets are shown in the **Supplementary Table 1**  Click here for additional data file

Genes (9): CCL19, DCT, EDN1, FAS, IL17RE, JAK2, LCP2, SLAMF1, SLC22A17
Column: Table_1.xlsx-Sheet1-UBXN1
Caption: molecular signature database. The detailed lists of the gene sets are shown in the **Supplementary Table 1**  Click here for additional data file

Genes (9): EDN2, GZMB, HLA-G, IL18R1, LCK, LEFTY2, PLA2G4A, PSMB10, WFIKKN1
Column: Table_1.xlsx-Sheet1-ERAP1
Caption: molecular signature database. The detailed lists of the gene sets are shown in the **Supplementary Table 1**  Click here for additional data file

Genes (9): ANG, EDN3, HIF1A, IL18RAP, MT2A, PRCP, PRF1, RPL39, WFDC2
Column: Table_1.xlsx-Sheet1-TAPBPL
Caption: molecular signature database. The detailed lists of the gene sets are shown in the **Supplementary Table 1**  Click here for additional data file

Genes (9): AHR, C1QA, CASP3, EGF, EIF3J, IL1R1, IL6, RIPK1, USP8
Column: Table_1.xlsx-Sheet1-ERAP2
Caption: molecular signature database. The detailed lists of the gene sets are shown in the **Supplementary Table 1**  Click here for additional data file

Genes (9): ABCE1, BID, EPGN, HMGCS2, IL1R2, KLRK1, NMI, RHOG, UMODL1
Column: Table_1.xlsx-Sheet1-ULBP3
Caption: molecular signature database. The detailed lists of the gene sets are shown in the **Supplementary Table 1**  Click here for additional data file

Genes (8): CD8B, EPO, IL1RAP, ISCU, L3MBTL4, RHOG, TGFB1, UPP1
Column: Table_1.xlsx-Sheet1-ULBP2
Caption: molecular signature database. The detailed lists of the gene sets are shown in the **Supplementary Table 1**  Click here for additional data file

Genes (8): EREG, F2, IL33R, LAMP2, PF4V1, PLEK, PSMB2, TPBG
Column: Table_1.xlsx-Sheet1-ULBP1
Caption: molecular signature database. The detailed lists of the gene sets are shown in the **Supplementary Table 1**  Click here for additional data file

Genes (8): APOC3, ELF4, ESM1, IL36R, MMP9, NPFFR2, PIM1, TDRD7
Column: Table_1.xlsx-Sheet1-KIR3DL3
Caption: molecular signature database. The detailed lists of the gene sets are shown in the **Supplementary Table 1**  Click here for additional data file

Genes (8): CXCL1, FAM3B, HIF1A, IFNAR1, IL20RA, LY86, P2RY1, TLR4
Column: Table_1.xlsx-Sheet1-RAET1E
Caption: molecular signature database. The detailed lists of the gene sets are shown in the **Supplementary Table 1**  Click here for additional data file

Genes (8): EIF4E3, F3, FAM3C, FCGR2B, ICOSLG, IFNG, IL20RB, USP11
Column: Table_1.xlsx-Sheet1-RAET1L
Caption: molecular signature database. The detailed lists of the gene sets are shown in the **Supplementary Table 1**  Click here for additional data file

Genes (8): FAM3D, GBP2, GNAI2, IL21R, RASGRP1, SPAG11B, TIMP3, VAMP8
Column: Table_1.xlsx-Sheet1-UBR1
Caption: molecular signature database. The detailed lists of the gene sets are shown in the **Supplementary Table 1**  Click here for additional data file

Genes (8): A2M, ACOX2, CASP9, FASLG, IFITM1, IL22RA1, PFKP, PRKCG
Column: Table_1.xlsx-Sheet1-RAET1G
Caption: molecular signature database. The detailed lists of the gene sets are shown in the **Supplementary Table 1**  Click here for additional data file

Genes (8): CD38, FGF1, HNF4A, IL22RA2, KCNJ2, NFKB1, RPS9, XPNPEP1
Column: Table_1.xlsx-Sheet1-PDIA2
Caption: molecular signature database. The detailed lists of the gene sets are shown in the **Supplementary Table 1**  Click here for additional data file

Genes (8): APOBEC3G, FGF10, IL23R, LY6E, MTIF2, PLSCR1, S100A1, ZBP1
Column: Table_1.xlsx-Sheet1-Unnamed_136
Caption: molecular signature database. The detailed lists of the gene sets are shown in the **Supplementary Table 1**  Click here for additional data file

Genes (8): BANK1, FABP6, FGF11, GNB2, GZMA, IL18R1, IL27RA, IRF7
Column: Table_1.xlsx-Sheet1-Unnamed_137
Caption: molecular signature database. The detailed lists of the gene sets are shown in the **Supplementary Table 1**  Click here for additional data file

Genes (8): AARS1, ARF4, CD55, FGF12, IL10, IL2RA, NOD2, TOR1B
Column: Table_1.xlsx-Sheet1-Unnamed_138
Caption: molecular signature database. The detailed lists of the gene sets are shown in the **Supplementary Table 1**  Click here for additional data file

Genes (7): CD96, FGF13, HSPA5, IL2RB, KCNA3, MBL2, RBCK1
Column: Table_1.xlsx-Sheet1-Unnamed_139
Caption: molecular signature database. The detailed lists of the gene sets are shown in the **Supplementary Table 1**  Click here for additional data file

Genes (7): CSK, FGF14, GNB2, HAS2, IL2RG, PDE4B, RBP1
Column: Table_1.xlsx-Sheet1-Unnamed_140
Caption: molecular signature database. The detailed lists of the gene sets are shown in the **Supplementary Table 1**  Click here for additional data file

Genes (7): DCBLD2, DYRK2, FGF16, HIF1A, IL31RA, MVP, TLR2
Column: Table_1.xlsx-Sheet1-Unnamed_141
Caption: molecular signature database. The detailed lists of the gene sets are shown in the **Supplementary Table 1**  Click here for additional data file

Genes (7): CCL2, FGF17, IL3RA, IL7, LAMP3, PLA2G7, SLC40A1
Column: Table_1.xlsx-Sheet1-Unnamed_142
Caption: molecular signature database. The detailed lists of the gene sets are shown in the **Supplementary Table 1**  Click here for additional data file

Genes (7): BPGM, FGF18, ICOSLG, IL4R, PLAU, S100A12, VIP
Column: Table_1.xlsx-Sheet1-Unnamed_143
Caption: molecular signature database. The detailed lists of the gene sets are shown in the **Supplementary Table 1**  Click here for additional data file

Genes (7): CD70, CMTR1, FGF19, GRB2, IL1B, IL5RA, NPM1
Column: Table_1.xlsx-Sheet1-Unnamed_144
Caption: molecular signature database. The detailed lists of the gene sets are shown in the **Supplementary Table 1**  Click here for additional data file

Genes (7): AUTS2, FGF2, IL4R, IL6R, PAEP, PHEX, RGS1
Column: Table_1.xlsx-Sheet1-Unnamed_145
Caption: molecular signature database. The detailed lists of the gene sets are shown in the **Supplementary Table 1**  Click here for additional data file

Genes (7): B2M, CCL11, FGF20, GNGT2, HJV, IL7R, SLC31A1
Column: Table_1.xlsx-Sheet1-Unnamed_146
Caption: molecular signature database. The detailed lists of the gene sets are shown in the **Supplementary Table 1**  Click here for additional data file

Genes (7): ADRM1, DOCK4, FGF21, IL9R, MUC5AC, NME1, RIPK2
Column: Table_1.xlsx-Sheet1-Unnamed_147
Caption: molecular signature database. The detailed lists of the gene sets are shown in the **Supplementary Table 1**  Click here for additional data file

Genes (7): CD69, CTSS, FGF22, FLNA, INSR, KCNMB2, MMP12
Column: Table_1.xlsx-Sheet1-Unnamed_148
Caption: molecular signature database. The detailed lists of the gene sets are shown in the **Supplementary Table 1**  Click here for additional data file

Genes (7): FGF23, GPR65, KCNIP3, KDR, MYD88, OBP2A, SERPINE1
Column: Table_1.xlsx-Sheet1-Unnamed_149
Caption: molecular signature database. The detailed lists of the gene sets are shown in the **Supplementary Table 1**  Click here for additional data file

Genes (7): ACHE, FDX1, FGF3, LEPR, MXD1, PLTP, PSMA2
Column: Table_1.xlsx-Sheet1-Unnamed_150
Caption: molecular signature database. The detailed lists of the gene sets are shown in the **Supplementary Table 1**  Click here for additional data file

Genes (7): AXL, EIF3D, FGF4, LGR4, MX1, PIM1, TIMP2
Column: Table_1.xlsx-Sheet1-Unnamed_151
Caption: molecular signature database. The detailed lists of the gene sets are shown in the **Supplementary Table 1**  Click here for additional data file

Genes (7): FGF5, IGSF6, LGR5, MEFV, MMP8, NOD1, RIGI
Column: Table_1.xlsx-Sheet1-Unnamed_152
Caption: molecular signature database. The detailed lists of the gene sets are shown in the **Supplementary Table 1**  Click here for additional data file

Genes (7): CFH, F2R, FCER1G, FGF6, IRF3, LGR6, PVR
Column: Table_1.xlsx-Sheet1-Unnamed_153
Caption: molecular signature database. The detailed lists of the gene sets are shown in the **Supplementary Table 1**  Click here for additional data file

Genes (7): CCL24, FGF7, IL13, LHCGR, RBSN, SFTPA2, TAPBP
Column: Table_1.xlsx-Sheet1-Unnamed_154
Caption: molecular signature database. The detailed lists of the gene sets are shown in the **Supplementary Table 1**  Click here for additional data file

Genes (7): ANXA5, FGF8, LIFR, LPA, PDE4B, SLC25A28, TAP1
Column: Table_1.xlsx-Sheet1-Unnamed_155
Caption: molecular signature database. The detailed lists of the gene sets are shown in the **Supplementary Table 1**  Click here for additional data file

Genes (7): CTSV, DARS1, FGF9, LBP, LCP2, LTB4R, PTPN1
Column: Table_1.xlsx-Sheet1-Unnamed_156
Caption: molecular signature database. The detailed lists of the gene sets are shown in the **Supplementary Table 1**  Click here for additional data file

Genes (7): FIGNL2, GCA, IRF7, LTB4R2, PDPN, RBP4, TNFAIP3
Column: Table_1.xlsx-Sheet1-Unnamed_157
Caption: molecular signature database. The detailed lists of the gene sets are shown in the **Supplementary Table 1**  Click here for additional data file

Genes (7): ACVR2A, EHD1, FLT3LG, IRF7, LTBR, SFTPA1, SSPN
Column: Table_1.xlsx-Sheet1-Unnamed_158
Caption: molecular signature database. The detailed lists of the gene sets are shown in the **Supplementary Table 1**  Click here for additional data file

Genes (7): CXCR3, FSHB, MC1R, MET, NOX4, NUP93, PRSS3
Column: Table_1.xlsx-Sheet1-Unnamed_159
Caption: molecular signature database. The detailed lists of the gene sets are shown in the **Supplementary Table 1**  Click here for additional data file

Genes (7): ATP2A2, COL4A2, GAL, LTF, MC2R, MTHFD2, PRKCB
Column: Table_1.xlsx-Sheet1-Unnamed_160
Caption: molecular signature database. The detailed lists of the gene sets are shown in the **Supplementary Table 1**  Click here for additional data file

Genes (7): CDKN1A, CSRP1, CXCL9, GALP, IFNB1, MC3R, SLC31A2
Column: Table_1.xlsx-Sheet1-Unnamed_161
Caption: molecular signature database. The detailed lists of the gene sets are shown in the **Supplementary Table 1**  Click here for additional data file

Genes (7): FZD5, GAST, IRF4, MC4R, PIK3R5, PTPN6, RBP5
Column: Table_1.xlsx-Sheet1-Unnamed_162
Caption: molecular signature database. The detailed lists of the gene sets are shown in the **Supplementary Table 1**  Click here for additional data file

Genes (7): FABP7, GCG, ITGA5, MCHR1, NCF4, NFKB1, SERPINC1
Column: Table_1.xlsx-Sheet1-Unnamed_163
Caption: molecular signature database. The detailed lists of the gene sets are shown in the **Supplementary Table 1**  Click here for additional data file

Genes (7): ANG, BATF2, FABP5, GDF1, MCHR2, SGMS2, UBE2D1
Column: Table_1.xlsx-Sheet1-Unnamed_164
Caption: molecular signature database. The detailed lists of the gene sets are shown in the **Supplementary Table 1**  Click here for additional data file

Genes (7): APOBEC3F, FABP3, GDF10, HLA-B, LIF, MARCO, MET
Column: Table_1.xlsx-Sheet1-Unnamed_165
Caption: molecular signature database. The detailed lists of the gene sets are shown in the **Supplementary Table 1**  Click here for additional data file

Genes (7): CCR1, CD14, FABP2, GATA3, GDF11, LATS2, MLNR
Column: Table_1.xlsx-Sheet1-Unnamed_166
Caption: molecular signature database. The detailed lists of the gene sets are shown in the **Supplementary Table 1**  Click here for additional data file

Genes (7): DUSP5, EIF2AK2, FABP4, GDF15, IRF5, MBL2, MPL
Column: Table_1.xlsx-Sheet1-Unnamed_167
Caption: molecular signature database. The detailed lists of the gene sets are shown in the **Supplementary Table 1**  Click here for additional data file

Genes (7): CASP3, DEGS1, GDF2, MTNR1A, R3HDML, ROS1, SLAMF7
Column: Table_1.xlsx-Sheet1-Unnamed_168
Caption: molecular signature database. The detailed lists of the gene sets are shown in the **Supplementary Table 1**  Click here for additional data file

Genes (7): ATP2C1, GDF3, ISOC1, MTNR1B, OASL, TPD52, USP16
Column: Table_1.xlsx-Sheet1-Unnamed_169
Caption: molecular signature database. The detailed lists of the gene sets are shown in the **Supplementary Table 1**  Click here for additional data file

Genes (7): AKT1, CP, CRABP2, GDF5, NDP, NGFR, P2RY14
Column: Table_1.xlsx-Sheet1-Unnamed_170
Caption: molecular signature database. The detailed lists of the gene sets are shown in the **Supplementary Table 1**  Click here for additional data file

Genes (7): BTG2, CRABP1, GDF6, NMBR, PSEN1, RIPK2, STAT3
Column: Table_1.xlsx-Sheet1-Unnamed_171
Caption: molecular signature database. The detailed lists of the gene sets are shown in the **Supplementary Table 1**  Click here for additional data file

Genes (7): GDF7, IKBKB, LIPA, MSR1, NCOA3, NPR1, RBP7
Column: Table_1.xlsx-Sheet1-Unnamed_172
Caption: molecular signature database. The detailed lists of the gene sets are shown in the **Supplementary Table 1**  Click here for additional data file

Genes (7): DUOX1, GCNT1, GDF9, HLA-A, NPR3, PCSK9, PTPRE
Column: Table_1.xlsx-Sheet1-Unnamed_173
Caption: molecular signature database. The detailed lists of the gene sets are shown in the **Supplementary Table 1**  Click here for additional data file

Genes (7): DGKG, GDNF, IL6, NR0B1, OBP2B, RNF144B, SOCS5
Column: Table_1.xlsx-Sheet1-Unnamed_174
Caption: molecular signature database. The detailed lists of the gene sets are shown in the **Supplementary Table 1**  Click here for additional data file

Genes (7): GH1, GNG2, GZMA, IRF8, NR0B2, PCDH7, RBP2
Column: Table_1.xlsx-Sheet1-Unnamed_175
Caption: molecular signature database. The detailed lists of the gene sets are shown in the **Supplementary Table 1**  Click here for additional data file

Genes (7): GH2, IFNAR2, LCN15, ME1, NR1D1, SPHK1, TAP2
Column: Table_1.xlsx-Sheet1-Unnamed_176
Caption: molecular signature database. The detailed lists of the gene sets are shown in the **Supplementary Table 1**  Click here for additional data file

Genes (7): CD74, CETP, EIF4G3, GHRH, GMFB, IL18RAP, NR1D2
Column: Table_1.xlsx-Sheet1-Unnamed_177
Caption: molecular signature database. The detailed lists of the gene sets are shown in the **Supplementary Table 1**  Click here for additional data file

Genes (7): ABI1, FABP12, GHRL, NR1H2, RAPGEF6, RTP4, SCG3
Column: Table_1.xlsx-Sheet1-Unnamed_178
Caption: molecular signature database. The detailed lists of the gene sets are shown in the **Supplementary Table 1**  Click here for additional data file

Genes (7): CASP4, CCL7, FABP9, GIP, NR1H3, PPP4C, RAF1
Column: Table_1.xlsx-Sheet1-Unnamed_179
Caption: molecular signature database. The detailed lists of the gene sets are shown in the **Supplementary Table 1**  Click here for additional data file

Genes (7): CCL5, CHST2, FAS, GKN1, IL2RB, LCNL1, NR1H4
Column: Table_1.xlsx-Sheet1-Unnamed_180
Caption: molecular signature database. The detailed lists of the gene sets are shown in the **Supplementary Table 1**  Click here for additional data file

Genes (7): BRCA1, C8G, CTSH, GMFB, ITGB3, NR1I2, OGFR
Column: Table_1.xlsx-Sheet1-Unnamed_181
Caption: molecular signature database. The detailed lists of the gene sets are shown in the **Supplementary Table 1**  Click here for additional data file

Genes (7): ARL4A, F8, FGR, GMFG, KIF1B, NR1I3, SPAG11A
Column: Table_1.xlsx-Sheet1-Unnamed_182
Caption: molecular signature database. The detailed lists of the gene sets are shown in the **Supplementary Table 1**  Click here for additional data file

Genes (7): APOA4, GNRH1, IL18RAP, NR2C1, PI15, SELE, SRI
Column: Table_1.xlsx-Sheet1-Unnamed_183
Caption: molecular signature database. The detailed lists of the gene sets are shown in the **Supplementary Table 1**  Click here for additional data file

Genes (7): GNRH2, IL6, LYSMD2, MRPL3, NOD2, NOX1, NR2C2
Column: Table_1.xlsx-Sheet1-Unnamed_184
Caption: molecular signature database. The detailed lists of the gene sets are shown in the **Supplementary Table 1**  Click here for additional data file

Genes (7): AKAP10, C5AR1, CSF2RB, CXCL13, GPHA2, NR2E1, PMP2
Column: Table_1.xlsx-Sheet1-Unnamed_185
Caption: molecular signature database. The detailed lists of the gene sets are shown in the **Supplementary Table 1**  Click here for additional data file

Genes (7): APOD, CAPG, EMP3, ERAP2, GPHB5, NR2E3, ST3GAL5
Column: Table_1.xlsx-Sheet1-Unnamed_186
Caption: molecular signature database. The detailed lists of the gene sets are shown in the **Supplementary Table 1**  Click here for additional data file

Genes (7): C1R, CLEC5A, EIF5A, GPI, NR2F1, ORM2, VCPIP1
Column: Table_1.xlsx-Sheet1-Unnamed_187
Caption: molecular signature database. The detailed lists of the gene sets are shown in the **Supplementary Table 1**  Click here for additional data file

Genes (7): CASP3, GREM1, HSPA1A, NR2F2, ORM1, RPS3A, TACR3
Column: Table_1.xlsx-Sheet1-Unnamed_188
Caption: molecular signature database. The detailed lists of the gene sets are shown in the **Supplementary Table 1**  Click here for additional data file

Genes (7): CMKLR1, GALNT1, GREM2, NR2F6, RAF1, SLC4A4, TNF
Column: Table_1.xlsx-Sheet1-Unnamed_189
Caption: molecular signature database. The detailed lists of the gene sets are shown in the **Supplementary Table 1**  Click here for additional data file

Genes (7): CTSG, GRN, MEP1A, NFKBIA, NOTCH4, NR3C1, ST8SIA4
Column: Table_1.xlsx-Sheet1-Unnamed_190
Caption: molecular signature database. The detailed lists of the gene sets are shown in the **Supplementary Table 1**  Click here for additional data file

Genes (7): ADRA2B, CCL13, GRP, NR3C2, PRTN3, SELENOS, TMT1B
Column: Table_1.xlsx-Sheet1-Unnamed_191
Caption: molecular signature database. The detailed lists of the gene sets are shown in the **Supplementary Table 1**  Click here for additional data file

Genes (7): CEBPB, GUCA2A, LTA, MAPK1, NR4A1, RPL3L, ST8SIA4
Column: Table_1.xlsx-Sheet1-Unnamed_192
Caption: molecular signature database. The detailed lists of the gene sets are shown in the **Supplementary Table 1**  Click here for additional data file

Genes (7): HAMP, HNF4A, LY75, NR4A2, PIK3R5, PML, XCL1
Column: Table_1.xlsx-Sheet1-Unnamed_193
Caption: molecular signature database. The detailed lists of the gene sets are shown in the **Supplementary Table 1**  Click here for additional data file

Genes (7): AEN, HBEGF, IL2RB, LGALS3, NR4A3, STAB1, TAPBP
Column: Table_1.xlsx-Sheet1-Unnamed_194
Caption: molecular signature database. The detailed lists of the gene sets are shown in the **Supplementary Table 1**  Click here for additional data file

Genes (7): CYBB, HDGF, IRF1, NOS2, NR5A1, TNFAIP3, VAMP5
Column: Table_1.xlsx-Sheet1-Unnamed_195
Caption: molecular signature database. The detailed lists of the gene sets are shown in the **Supplementary Table 1**  Click here for additional data file

Genes (7): CDH13, HGF, ICAM4, IL18BP, ISG20, NR5A2, RPL9
Column: Table_1.xlsx-Sheet1-Unnamed_196
Caption: molecular signature database. The detailed lists of the gene sets are shown in the **Supplementary Table 1**  Click here for additional data file

Genes (7): BCAT1, BCL3, HTN3, ITIH1, NR6A1, P2RX4, ZNFX1
Column: Table_1.xlsx-Sheet1-Unnamed_197
Caption: molecular signature database. The detailed lists of the gene sets are shown in the **Supplementary Table 1**  Click here for additional data file

Genes (7): ABI1, ARID5B, IAPP, IL9, ISG20L2, NRP1, TFPI2
Column: Table_1.xlsx-Sheet1-Unnamed_198
Caption: molecular signature database. The detailed lists of the gene sets are shown in the **Supplementary Table 1**  Click here for additional data file

Genes (7): APOL6, CX3CL1, IFNA1, IL27RA, NOX5, NRP2, PIK3CG
Column: Table_1.xlsx-Sheet1-Unnamed_199
Caption: molecular signature database. The detailed lists of the gene sets are shown in the **Supplementary Table 1**  Click here for additional data file

Genes (7): DYRK3, IFNA10, NOX3, OGFR, S100A13, SLC28A2, STAT4
Column: Table_1.xlsx-Sheet1-Unnamed_200
Caption: molecular signature database. The detailed lists of the gene sets are shown in the **Supplementary Table 1**  Click here for additional data file

Paper: PMC8359015 (part 2 of 2)
